Paper: PMC7948357
Source: Rummagene, which extracts columns of genes from supplementary tables. Genes are given as human symbols even where the study used another organism, and not in the table's order.

Column: 12872_2021_Article_1939.nxml--Gene_names
Caption: results revealed that the expression levels of certain DEARGs, including BECN1, GAPDH, ATG7, MAPK3, BCL**2**  Correlation analysis between differentially expressed autophagy-related genes (DEARGs) and immune cell subpopulationsRBECN1CASP3GAPDHTP53ATG5ATG7MAPK3BCL2L1MYCMAP1LC3B
Genes (10): ATG5, ATG7, BCL2L1, BECN1, CASP3, GAPDH, MAP1LC3B, MAPK3, MYC, TP53
